Gene lists read by software from the paper's tables and supplementary files (Rummagene). Names were converted to human gene symbols, whatever the organism studied; row order is not kept.

Genes (12): BCAR1, ZIC4, PIWIL4, C17orf107, CTSZ, FERMT3, FUT4, PHF3, AREL1, KTN1, GNAS, NCS1
Column: 40478_2020_946_MOESM1_ESM.xlsx-Suppl_Table_S1_1-Unnamed_3
Caption: Given the differentially methylated CpGs (e.g. in AREL**1**)  Additional file 1: Supplementary Table S1.1. Loci-specific analysis of differentially methylated CpGs, regions and blocks identified by Rydbirk et al. 2020. Supplementary Table S1.2. Loci-specific analysis of differential methylation in MHC class I HLA genes

Genes (6): HLA-C, HLA-G, HLA-E, HLA-F, HLA-B, HLA-A
Column: 40478_2020_946_MOESM1_ESM.xlsx-Suppl_Table_S1_2-Unnamed_3

Genes (18): HLA-A, HLA-F, AREL1, ZIC4, FUT4, FERMT3, C17orf107, KTN1, PHF3, HLA-E, CTSZ, PIWIL4, BCAR1, NCS1, HLA-C, GNAS, HLA-B, HLA-G
Column: 40478_2020_946_MOESM2_ESM.xlsx-Suppl_Table_S2-Unnamed_1
Caption: AREL1 or PHF3, we found a nominally significant (p < 0.05) downregulation of KTN1 (log**2**)  Additional file 2: Supplementary Table S2. Loci-specific analysis of cerebellar white matter gene expression for genes reported to be differentially methylated and/or differentially expressed by Rydbirk et al. 2020

Paper: PMC7227350
